Paper: PMC8678945 (part 2 of 2)
Source: Rummagene, which extracts columns of genes from supplementary tables. Genes are given as human symbols even where the study used another organism, and not in the table's order.

Column: CTM2-11-e653-s006.xlsx-cluster_markers_Bcells-Supplementary_Table_S3_Differentially_expressed_genes_for_each_cellular_subtype_in_B_cells
Caption: to gene expression of MS4A1, CD19, SDC1 and MKI67 (Figure 2A and B; Table **S3**)  Table S3  Click here for additional data file
Genes (1849): AARS1, ABCB9, ABCE1, ACAA2, ACAP1, ACIN1, ACP1, ACRBP, ACTB, ACTG1, ACTL6A, ACTN1, ACTR2, ACTR3, ADA, ADAR, ADD3, ADI1, ADIPOR1, ADISSP, ADM, ADSL, ADSS2, AGA, AHNAK, AHSP, AIG1, AK1, AKAP19, AKAP9, AKR1C3, ALAS2, ALDH1A1, ALDOA, AMD1, ANAPC11, ANKRD12, ANKRD28, ANKRD36, ANKRD36C, ANKRD39, ANLN, ANP32B, ANP32E, ANXA11, ANXA2, ANXA5, ANXA6, AP1S2, AP2B1, AP2M1, AP2S1, APBB1IP, APEX1, APOBEC3B, APOBEC3C, APOC1, APP, APRT, ARF1, ARF4, ARGLU1, ARHGAP11A, ARHGAP11B, ARHGAP18, ARHGAP30, ARHGAP45, ARHGAP6, ARHGDIB, ARHGEF2, ARID4B, ARL1, ARL2, ARL4C, ARL6IP1, ARL6IP5, ARLN, ARPC1B, ARPC2, ARPC3, ARPC4, ARPC5, ARPC5L, ARPP19, ARPP21, ASCC3, ASF1B, ASH1L, ASNS, ASPM, ATAD2, ATAD5, ATF3, ATF4, ATF5, ATF6B, ATG3, ATM, ATOX1, ATP1B3, ATP5F1B, ATP5F1C, ATP5F1E, ATP5IF1, ATP5MC1, ATP5MC2, ATP5MC3, ATP5ME, ATP5MF, ATP5MG, ATP5MJ, ATP5MK, ATP5PB, ATP5PF, ATP5PO, ATP6AP1, ATP6AP2, ATP6V0B, ATP6V0E1, ATP6V1G1, ATRAID, ATRX, AURKA, AURKB, AZIN1, B2M, B4GALT7, BANF1, BANK1, BARD1, BASP1, BAZ1B, BBX, BCCIP, BCL2L11, BCL2L12, BCL7A, BCLAF1, BDP1, BEX2, BEX3, BEX5, BIN2, BIRC3, BIRC5, BLK, BLVRA, BLVRB, BNIP2, BNIP3L, BOLA3, BPTF, BRD8, BRIX1, BRK1, BSG, BST2, BTF3, BTF3L4, BTG1, BTG2, BTN3A2, BUB1, BUB1B, BUB3, C12orf57, C12orf75, C19orf33, C1QBP, C1orf21, C1orf35, C21orf58, C2orf76, C6orf62, C6orf89, CA1, CA2, CACYBP, CADM1, CALM1, CALM2, CALM3, CALN1, CALR, CAMLG, CANX, CAP1, CAPN1, CAPRIN1, CAPZA1, CAPZA2, CAPZB, CARD19, CARHSP1, CARS1, CAST, CAT, CAVIN2, CBX3, CBX5, CCDC112, CCDC144A, CCDC167, CCDC34, CCDC57, CCL3, CCL4, CCL5, CCNA2, CCNB1, CCNB2, CCNC, CCND2, CCND3, CCNDBP1, CCNF, CCNG1, CCNI, CCNL1, CCPG1, CCR1, CCT2, CCT3, CCT4, CCT5, CCT6A, CCT8, CD151, CD164, CD22, CD27, CD320, CD36, CD37, CD38, CD40, CD44, CD47, CD48, CD52, CD53, CD59, CD63, CD69, CD72, CD74, CD79A, CD79B, CD9, CD99, CDC20, CDC42, CDC42SE1, CDC6, CDCA2, CDCA3, CDCA4, CDCA5, CDCA8, CDK1, CDK12, CDK2AP2, CDK4, CDK5RAP2, CDKN1A, CDKN1B, CDKN2A, CDKN2C, CDKN2D, CDKN3, CDT1, CEBPB, CEBPG, CELF2, CENPA, CENPE, CENPF, CENPH, CENPK, CENPL, CENPM, CENPN, CENPP, CENPU, CENPW, CEP164, CEP350, CEP55, CEP57, CEP70, CFL1, CFLAR, CGAS, CHAC1, CHAF1A, CHCHD10, CHCHD2, CHCHD3, CHD2, CHD4, CHEK1, CHID1, CHMP4B, CHPF, CHURC1, CIAO2A, CIB1, CIBAR2, CIP2A, CIRBP, CIRSR, CISD2, CITED2, CKAP2, CKAP2L, CKAP5, CKLF, CKS1B, CKS2, CLEC1B, CLEC7A, CLIC1, CLN6, CLNS1A, CLPP, CLPTM1L, CLSPN, CLTA, CLU, CMC2, CMIP, CMPK1, CMSS1, CMTM5, CMTM8, CNIH4, CNN2, CNOT7, CNPY2, CNRIP1, CNST, CNTRL, COA3, COA6, COMMD1, COMMD3, COMMD6, COPS3, COPZ1, CORO1A, CORO1C, COTL1, COX14, COX20, COX5B, COX6A1, COX6B1, COX6C, COX7A2, COX7A2L, COX7B, COX8A, COXFA4, CPEB4, CREB3, CREB3L2, CRELD2, CRIP1, CSNK1A1, CST3, CSTB, CTCF, CTHRC1, CTNNAL1, CTSA, CTSS, CTTN, CUTA, CXCR4, CXXC5, CYBA, CYC1, CYCS, CYTH2, CYTIP, DAB2, DAD1, DAPP1, DAZAP1, DAZAP2, DBF4, DBNL, DCAF7, DCK, DCTN3, DCTPP1, DDIT3, DDIT4, DDOST, DDRGK1, DDT, DDX1, DDX17, DDX21, DDX24, DDX27, DDX39A, DDX3X, DDX46, DDX5, DDX6, DECR1, DEFA3, DEK, DEPDC1, DERL2, DERL3, DESI2, DHFR, DHRS7, DHX36, DHX9, DKC1, DLD, DLGAP5, DMAC1, DNAJA1, DNAJB11, DNAJB6, DNAJB9, DNAJC1, DNAJC3, DNAJC4, DNAJC7, DNAJC8, DNAJC9, DNASE2, DNMT1, DNTT, DPEP1, DPM3, DPP7, DRAM2, DRAP1, DST, DSTN, DTL, DTYMK, DUSP1, DUSP2, DUT, DYNC1I2, DYNC2I2, E2F2, E2F4, EAF2, EBF1, EBNA1BP2, EBP, ECHS1, ECT2, EDEM2, EDEM3, EEF1D, EEF1E1, EEF2, EGR1, EID1, EIF1, EIF1AY, EIF1B, EIF2S2, EIF2S3, EIF3A, EIF3E, EIF3F, EIF3I, EIF3J, EIF3M, EIF4A1, EIF4A2, EIF4B, EIF4E, EIF4E2, EIF4EBP1, EIF4G2, EIF5, EIF5A, EIF5AL1, EIF5B, ELF1, ELL2, ELOB, EMC10, EMC3, EMC6, EMC7, EMP3, ENC1, ENO1, ENSA, ENY2, EPB41L2, EPRS1, ERGIC2, ERGIC3, ERH, ERICH1, ERLEC1, ERN1, ERP29, ERP44, ESAM, ESCO2, ESD, ETFA, EVI2B, EVL, EXO1, EXOSC8, EZH2, EZR, F12, F13A1, F2R, FABP5, FAM111A, FAM111B, FAM133A, FAM133B, FAM174C, FAM177A1, FAM178B, FAM204A, FAM3C, FARSB, FAU, FBL, FBP1, FBXO5, FBXO7, FCER1G, FCER2, FCGR2B, FCGRT, FCMR, FCRL5, FCRLA, FDPS, FECH, FEN1, FERMT3, FGFR1OP2, FGFR3, FH, FIBP, FKBP11, FKBP1A, FKBP2, FKBP3, FKBP4, FKBP5, FLNA, FNBP1, FNBP4, FOS, FOSB, FOXP1, FRZB, FSAF1, FTH1, FTL, FUNDC2, FUS, FXR1, FXYD5, FYB1, G2E3, G3BP1, GABARAPL2, GADD45A, GADD45B, GAPDH, GAPT, GAR1, GAS6, GATA1, GDI2, GEMIN7, GFI1B, GFUS, GGCT, GGH, GHITM, GINS2, GLCCI1, GLMP, GLO1, GLRX, GLRX2, GLRX3, GLRX5, GLUL, GMFG, GMNN, GMPR, GMPS, GNAI2, GNAQ, GNG11, GNG5, GNG7, GNLY, GNPTG, GOLGA4, GOLGB1, GORASP2, GP9, GPAA1, GPANK1, GPATCH4, GPBP1, GPR160, GPR183, GPRIN3, GPSM3, GPX1, GPX4, GRAP2, GRK6, GRN, GRPEL1, GSN, GSPT1, GSTO1, GSTP1, GTF2A2, GTF2I, GTF3A, GTF3C6, GTPBP4, GTSE1, GUCY1B1, GUK1, GYPA, GYPB, GYPC, H1-10, H1-2, H1-3, H1-4, H1-5, H2AC12, H2AC17, H2AC18, H2AC20, H2AC6, H2AC8, H2AJ, H2AX, H2AZ1, H2AZ2, H2BC11, H2BC12, H2BC21, H2BC5, H3-3A, H3-3B, H4C3, HACD4, HADH, HADHA, HADHB, HAT1, HAX1, HBA1, HBA2, HBB, HBD, HBG1, HBG2, HBM, HBS1L, HCLS1, HDAC2, HDGF, HEBP1, HELLS, HERPUD1, HES6, HEXA, HEXB, HGF, HIGD1A, HINT1, HINT2, HIPK2, HJURP, HK1, HLA-A, HLA-B, HLA-C, HLA-DMA, HLA-DMB, HLA-DOB, HLA-DPA1, HLA-DPB1, HLA-DQA1, HLA-DQA2, HLA-DQB1, HLA-DRA, HLA-DRB1, HLA-E, HLA-F, HM13, HMBS, HMG20B, HMGA1, HMGB1, HMGB2, HMGB3, HMGN1, HMGN2, HMGN5, HMGXB4, HMMR, HNRNPA0, HNRNPA1, HNRNPA2B1, HNRNPA3, HNRNPAB, HNRNPC, HNRNPD, HNRNPDL, HNRNPF, HNRNPH1, HNRNPH3, HNRNPK, HNRNPM, HNRNPR, HNRNPU, HP1BP3, HPF1, HPRT1, HSBP1, HSD17B11, HSD17B12, HSD17B8, HSH2D, HSP90AA1, HSP90AB1, HSP90B1, HSPA5, HSPA8, HSPA9, HSPD1, HSPE1, HVCN1, HYOU1, IARS2, ICAM2, ICAM3, IDH2, IDUA, IER2, IFI16, IFI27, IFI27L1, IFI27L2, IFI6, IFITM1, IFITM2, IFITM3, IFNAR2, IFNGR1, IGBP1, IGLL1, IGLL5, IGSF8, IK, IL16, IL27RA, IL2RG, IL32, IL5RA, IL6ST, ILF2, ILF3, ILK, IMMT, IMPDH2, INCENP, IQGAP2, IRF1, IRF2, IRF4, IRF8, ISCU, ISG15, ISG20, ISOC2, ITGA2B, ITGB1, ITGB1BP1, ITGB3BP, ITGB7, ITM2A, ITM2B, ITM2C, JAK1, JCHAIN, JPT1, JSRP1, JTB, JUN, JUNB, JUND, KCNH2, KCNN3, KCNS3, KDELR1, KDELR2, KDELR3, KHDRBS1, KIAA0040, KIF11, KIF14, KIF18A, KIF20A, KIF20B, KIF22, KIF23, KIF2A, KIF2C, KIF4A, KIF5B, KIFC1, KLF1, KLF2, KLF6, KMT2E, KMT5A, KNL1, KNSTRN, KPNA2, KRAS, KRTCAP2, LAMP1, LAMP5, LAMTOR1, LAMTOR2, LAMTOR5, LAPTM4A, LAPTM5, LARP1, LARS1, LAT, LAT2, LBH, LBR, LCN2, LDHA, LDHB, LDLR, LGALS1, LGALSL, LILRB4, LIMD2, LIMS1, LITAF, LMAN1, LMAN2, LMNA, LMNB1, LMO4, LRPAP1, LRR1, LRRC26, LRRFIP1, LSM14A, LSM2, LSM3, LSM4, LSM5, LSM7, LSP1, LSR, LTA4H, LTAP1, LTB, LTBP1, LUC7L3, LY6E, LY86, LY96, LYAR, MACROH2A1, MAD2L1, MAF, MAGED2, MAGOH, MAGT1, MANF, MAP1LC3B, MAP2K2, MAP3K7CL, MAPRE1, MAX, MBD4, MBNL1, MCL1, MCM10, MCM3, MCM4, MCM5, MCM7, MCUR1, MDH1, MDK, MDM4, MED4, MEF2C, MEI1, MESD, METAP2, MFF, MGAT2, MGLL, MGMT, MGST1, MGST3, MIA3, MICOS10, MIEN1, MIF, MIMS2, MINPP1, MIS18BP1, MKI67, MKNK2, MKRN1, MLH3, MLXIP, MMD, MND1, MORF4L1, MPC2, MPIG6B, MPP1, MPST, MRFAP1, MRPL1, MRPL11, MRPL12, MRPL13, MRPL14, MRPL18, MRPL20, MRPL23, MRPL28, MRPL37, MRPL41, MRPL42, MRPL43, MRPL47, MRPL51, MRPL52, MRPL9, MRPS10, MRPS14, MRPS15, MRPS18A, MRPS21, MRPS25, MRPS31, MRPS35, MRPS9, MRTO4, MS4A1, MT-ATP6, MT-CO1, MT-CO2, MT-CO3, MT-CYB, MT-ND1, MT-ND2, MT-ND3, MT-ND4, MT-ND4L, MT-ND5, MT-ND6, MT2A, MTCH2, MTDH, MTF2, MTHFD2, MTLN, MTPN, MX1, MXD3, MYADM, MYBL2, MYBPC2, MYC, MYDGF, MYEOV, MYH9, MYL12A, MYL12B, MYL4, MYL6, MYL9, MYLK, MZB1, MZT1, MZT2A, MZT2B, N4BP2L2, NAA38, NAA50, NACA, NAP1L1, NAP1L4, NAPA, NARF, NASP, NBPF10, NBPF15, NCAPD2, NCAPD3, NCAPG, NCAPG2, NCAPH, NCF1, NCOA3, NCOA4, NCOR1, NCSTN, NDC80, NDE1, NDUFA1, NDUFA13, NDUFA3, NDUFA6, NDUFA8, NDUFAF3, NDUFB1, NDUFB11, NDUFB2, NDUFB3, NDUFB4, NDUFB6, NDUFB9, NDUFS4, NDUFS5, NDUFS7, NDUFV2, NEB, NEDD8, NEIL1, NEK2, NENF, NES, NEU1, NEXN, NFE2L1, NFIC, NFKBIA, NIBAN3, NICOL1, NIFK, NKG7, NKTR, NME1, NME3, NME4, NOB1, NOLC1, NONO, NOP10, NOP14, NOP16, NOP53, NOP58, NOSIP, NPC2, NPM1, NPM3, NR4A1, NRDC, NRGN, NSD2, NSD3, NSMCE1, NSRP1, NT5C3A, NUCB1, NUCB2, NUCKS1, NUCLEOLIN, NUDC, NUDT1, NUDT8, NUF2, NUFIP2, NUP37, NUSAP1, NUTF2, OAT, OAZ1, OCIAD1, ODC1, ODF2, OGFOD3, ORMDL1, OS9, OST4, OSTC, OSTF1, P2RY10, PA2G4, PABPC1, PAFAH1B3, PAICS, PAIP2, PAIP2B, PAK1IP1, PAK2, PAPOLA, PARK7, PARP1, PARPBP, PARVB, PBK, PBXIP1, PCBP1, PCBP2, PCDH9, PCK2, PCLAF, PCMT1, PCNA, PCNP, PDCD10, PDCD4, PDCD5, PDHA1, PDIA2, PDIA3, PDIA4, PDIA6, PDK1, PDLIM1, PDZK1IP1, PES1, PET100, PF4, PFDN2, PFDN5, PFN1, PGAM1, PGD, PGK1, PGP, PGRMC1, PHB1, PHB2, PHF19, PHGDH, PHIP, PHPT1, PIF1, PIGP, PIGT, PILRB, PIM2, PIM3, PIN1, PIP4K2A, PJA2, PKM, PKMYT1, PLA2G12A, PLAAT2, PLAC8, PLEK, PLEKHF2, PLIN2, PLIN3, PLK1, PLP2, PLPP5, PMPCB, PMVK, PNISR, PNKD, PNN, POLD2, POLD4, POLE3, POLR1G, POLR2E, POLR2G, POLR2J3, POLR3K, POMP, POP5, POU2AF1, POU2F2, PPA1, PPA2, PPAN, PPBP, PPDPF, PPIA, PPIB, PPIC, PPIG, PPIH, PPM1G, PPP1CC, PPP1R14B, PPP1R18, PPP1R2, PPP2CA, PPP2R1A, PPP4R2, PPP6C, PPT1, PRC1, PRCP, PRDM1, PRDX1, PRDX2, PRDX3, PRDX4, PRDX5, PRDX6, PRELID1, PRKAR2B, PRKCB, PRKDC, PRP4K, PRPF19, PRPF40A, PRR11, PRR13, PRRC2C, PSAP, PSAT1, PSENEN, PSIP1, PSMA4, PSMA5, PSMA7, PSMB4, PSMB9, PSMC1, PSMC6, PSMD12, PSMD6, PSME2, PSME3IP1, PSMF1, PSMG1, PTCRA, PTGES3, PTGS1, PTMA, PTMS, PTPN18, PTPN6, PTPN7, PTPRC, PTPRCAP, PTTG1, PTTG1IP, PWP1, PYURF, QPCT, QPRT, QRSL1, RAB11A, RAB1A, RAB32, RAB37, RAB5IF, RAB7A, RABAC1, RABL6, RAC1, RAC2, RACGAP1, RACK1, RAD21, RAD51AP1, RALBP1, RALGPS2, RAN, RANBP1, RAP1A, RAP1B, RASGRP2, RBBP7, RBM23, RBM3, RBM39, RBM6, RBM8A, RBMX, RBX1, RCCD1, RCSD1, RDH11, REEP4, REEP5, RER1, REXO2, RFESD, RGCC, RGS1, RGS10, RGS18, RGS19, RGS2, RHEB, RHOB, RHOC, RHOG, RHOH, RIPOR2, RNASE6, RNASEH2A, RNASEH2B, RNASET2, RNF11, RNF126, RNF181, RNF187, RNF19A, RNF213, RNF26, RNGTT, RNMT, RNPS1, RPA3, RPF2, RPIA, RPL10, RPL10A, RPL11, RPL12, RPL13, RPL13A, RPL14, RPL15, RPL17, RPL18, RPL18A, RPL19, RPL21, RPL22, RPL22L1, RPL23, RPL23A, RPL24, RPL26, RPL27, RPL29, RPL30, RPL31, RPL32, RPL34, RPL36, RPL36A, RPL37, RPL37A, RPL38, RPL39, RPL41, RPL5, RPL7, RPL7A, RPL7L1, RPL9, RPLP1, RPLP2, RPN1, RPN2, RPS11, RPS12, RPS14, RPS15, RPS15A, RPS16, RPS19, RPS19BP1, RPS2, RPS20, RPS21, RPS23, RPS24, RPS25, RPS26, RPS27, RPS27A, RPS27L, RPS28, RPS29, RPS3, RPS3A, RPS4X, RPS4Y1, RPS5, RPS6, RPS7, RPS8, RPSA, RPSA2, RRBP1, RRM1, RRM2, RRP1B, RRP7A, RSL1D1, RSL24D1, RSU1, RTCB, RTN3, RTN4, RTRAF, RUFY1, RUMY4, RUNX3, RUVBL2, S100A10, S100A11, S100A4, S100A6, S100A8, S100A9, SAFB, SAFB2, SAMD9L, SAMM50, SAP30, SAR1A, SARAF, SAT1, SCAF11, SCLT1, SCN1B, SCP2, SDC1, SDF2L1, SDHA, SDHC, SEC11C, SEC14L1, SEC61A1, SEC61G, SEC62, SEL1L, SELENOH, SELENOK, SELENOM, SELENOS, SELENOT, SELL, SELP, SERBP1, SERF2, SERP1, SET, SF3B1, SF3B2, SF3B5, SFPQ, SGO1, SGO2, SH3BGRL, SH3BGRL2, SH3BGRL3, SHCBP1, SHMT2, SHOC2, SIL1, SIVA1, SKA2, SKP1, SLA2, SLAMF7, SLBP, SLC1A5, SLC25A3, SLC25A37, SLC25A5, SLC25A6, SLC35B1, SLC38A2, SLC39A3, SLC39A8, SLC3A2, SLC50A1, SLIRP, SLITRK2, SMAP2, SMARCA4, SMARCA5, SMARCB1, SMARCE1, SMC1A, SMC2, SMC3, SMC4, SMCHD1, SMDT1, SMG7, SMIM1, SMIM14, SMIM26, SMIM7, SMOX, SMS, SNAP23, SNCA, SND1, SNRNP25, SNRNP40, SNRPA1, SNRPB, SNRPB2, SNRPC, SNRPD1, SNRPD2, SNRPD3, SNRPE, SNRPF, SNRPG, SNW1, SNX17, SNX2, SNX3, SNX6, SOD1, SOD2, SON, SOX4, SP100, SP110, SPAG4, SPAG5, SPARC, SPATS2, SPATS2L, SPC25, SPCS1, SPCS2, SPCS3, SPDL1, SPIB, SPINT2, SPTBN1, SQSTM1, SRGN, SRI, SRM, SRP14, SRP9, SRPK1, SRRM1, SRRM2, SRSF11, SRSF2, SRSF3, SRSF5, SRSF6, SRSF7, SSB, SSBP1, SSBP2, SSNA1, SSR1, SSR2, SSR4, SSRP1, ST13, ST6GALNAC4, STAT1, STING1, STIP1, STK17A, STK17B, STK4, STMN1, STOM, STOML2, STS, STT3A, STX7, STXBP2, SUMO2, SUN2, SUPT16H, SUPT4H1, SURF4, SUZ12, SVIP, SWAP70, SYF2, SYNCRIP, SYNE2, SYNGR1, SYNGR2, SYPL1, SYT1, SYTL1, TACC3, TAF1D, TAF7, TAF9, TAGLN2, TALDO1, TAPBP, TAPBPL, TAX1BP1, TAX1BP3, TBC1D10C, TBXAS1, TCEA1, TCERG1, TCF4, TCL1A, TCP1, TENT5C, TET1, TFDP1, TFPI, TFRC, THRAP3, TIFA, TIMM10, TIMM13, TIMM17A, TIMM17B, TIMM8B, TIMM9, TIMP1, TIPE1, TK1, TKT, TLK1, TLN1, TM2D1, TM7SF3, TM9SF2, TMBIM6, TMC6, TMC8, TMCO1, TMED10, TMED2, TMED3, TMED4, TMED5, TMED9, TMEM106C, TMEM107, TMEM123, TMEM140, TMEM147, TMEM14B, TMEM14C, TMEM205, TMEM219, TMEM230, TMEM243, TMEM258, TMEM40, TMEM50A, TMEM59, TMEM91, TMOD3, TMPO, TMSB10, TMSB4X, TMT1A, TNFAIP8, TNFRSF13B, TNFRSF14, TNFRSF17, TNFRSF18, TNNC2, TNRC6B, TOMM20, TOMM22, TOMM40, TOMM7, TOP1, TOP2A, TOP2B, TOPBP1, TOR3A, TPGS2, TPI1, TPM1, TPM3, TPM4, TPR, TPRKB, TPST2, TPT1, TPX2, TRA2A, TRAF3IP3, TRAM1, TRAP1, TRAPPC3L, TRAPPC4, TREML1, TRIB1, TRIB3, TRMT10C, TRMT112, TROAP, TSC22D1, TSC22D3, TSEN15, TSFM, TSLIG1, TSPAN13, TSPO, TSTD1, TTC3, TTK, TTN, TUBA1B, TUBA1C, TUBA4A, TUBB, TUBB1, TUBB4B, TUBG1, TUSC2, TUT4, TXN, TXN2, TXNDC11, TXNDC15, TXNDC17, TXNDC5, TXNDC9, TXNIP, TYMP, TYMS, U2AF1, U2SURP, UBAC1, UBAC2, UBALD2, UBB, UBC, UBE2A, UBE2C, UBE2D2, UBE2J1, UBE2L6, UBE2N, UBE2Q1, UBE2R2, UBE2S, UBE2T, UBE3A, UBXN1, UCHL1, UCHL5, UCP2, UFD1, UHMK1, UNC93B1, UQCC2, UQCR10, UQCRB, UQCRC2, UQCRH, UQCRQ, UROD, UROS, USP1, VAMP2, VAMP8, VAPA, VBP1, VCL, VDAC1, VDAC3, VIM, VKORC1, VMP1, VPREB1, VPREB3, VPS28, VPS29, VPS37B, VRK1, VSIR, WARS1, WBP11, WBP2, WDR1, WDR43, WDR76, WDR83OS, WEE1, WIPI1, XBP1, XPNPEP1, XPO1, XPOT, XRCC5, XRCC6, YBEY, YBX1, YBX3, YIPF3, YPEL5, YTHDF2, YWHAB, YWHAE, YWHAH, YWHAQ, YWHAZ, YY1, ZBP1, ZBTB38, ZC3H11A, ZC3H15, ZCCHC7, ZDHHC12, ZEB2, ZFP36, ZFP36L1, ZFP36L2, ZMAT2, ZNF207, ZNF217, ZNRF3, ZWINT, ZYX

Column: CTM2-11-e653-s001.xlsx-MM_combined_cluster_markers-Supplementary_Table_S2_Differentially_expressed_genes_for_each_cellular_subtype
Caption: for further analysis based on known marker genes and differentially expressed genes (DEGs) (Table **S2**)  Table S2  Click here for additional data file
Genes (833): AAK1, ABRACL, ACAP1, ACTB, ACTG1, ACTR2, ACTR3, AHNAK, AHSP, AIF1, AKR1C3, ALAS2, ALDH1A1, ALDH2, ALKBH7, ALOX5AP, ANKRD28, ANP32B, ANXA1, ANXA2, ANXA5, AP1S2, AP2S1, APEX1, APLP2, APP, AQP3, ARF4, ARGLU1, ARHGDIB, ARL2, ARL4A, ARL4C, ARL6IP5, ARMH1, ARPC1B, ARPC2, ARPC3, ARPC4, ARPC5, ARPC5L, ARRB2, ASAH1, ATF4, ATOX1, ATP5F1A, ATP5F1D, ATP5MC1, ATP5MC2, ATP5MJ, ATP5PF, ATRAID, B4GALT3, BCL11A, BCL2A1, BEX3, BEX4, BEX5, BIN2, BIRC3, BLOC1S1, BLVRB, BNIP3L, BPGM, BRI3, BRK1, BSG, BTF3, BTG1, BTG2, BUD23, BZW2, C12orf75, C1orf162, CA1, CA2, CALHM6, CALM1, CALM2, CALR, CANX, CAP1, CAPG, CAPZA1, CAPZA2, CAPZB, CARD16, CASP1, CAT, CCDC50, CCDC88A, CCL4, CCL5, CCND2, CCND3, CCNL1, CCPG1, CCT3, CCT4, CD14, CD164, CD1C, CD2, CD247, CD27, CD320, CD34, CD36, CD37, CD38, CD3D, CD3E, CD3G, CD44, CD52, CD59, CD63, CD68, CD69, CD7, CD74, CD79B, CD99, CDC42, CDC42SE1, CDCA7, CDK2AP2, CDK6, CEBPB, CFD, CFL1, CFP, CHCHD10, CHID1, CHPF, CHST12, CIB1, CITED2, CKAP4, CKS1B, CLEC11A, CLEC12A, CLEC2B, CLEC4A, CLEC7A, CLIC3, CLNS1A, CLPTM1L, CLU, CMAS, CMC1, CMTM6, CNPY2, CNPY3, COMMD3, COMMD6, COPE, CORO1A, COTL1, COX5A, COXFA4, CPVL, CREB3L2, CRELD2, CRHBP, CRIP1, CSF2RA, CST3, CST7, CSTA, CSTB, CTSB, CTSC, CTSD, CTSH, CTSS, CTSW, CUTA, CXCL8, CXCR4, CYBA, CYBB, CYC1, CYRIB, CYTL1, DAD1, DAZAP2, DBNL, DDIT4, DDOST, DENND10, DERL3, DMTN, DNAJB11, DNAJB9, DNAJC1, DNAJC10, DNPH1, DOK2, DPM3, DPP7, DPYSL2, DUSP1, DUSP6, DUT, DYNLT1, EAF2, EBPL, EDF1, EEF1A1, EEF1B2, EEF2, EGFL7, EGR1, EIF1AY, EIF2AK1, EIF2S2, EIF3D, EIF3E, EIF3L, EIF3M, ELL2, ELOB, EMC7, EMP3, ENO1, EPB42, EPRS1, EREG, ERGIC2, ERGIC3, ERLEC1, ERP29, ESD, ETS1, EVI2A, EVI2B, EVL, FABP5, FAM174C, FAM3C, FBL, FBXO7, FCER1A, FCER1G, FCGR3A, FCGRT, FCN1, FCRL2, FCRL5, FDPS, FECH, FGFBP2, FGFR3, FGL2, FGR, FKBP11, FKBP1A, FKBP2, FKBP8, FLNA, FOS, FOSB, FPR1, FTH1, FTL, FXYD5, FYB1, GABARAP, GADD45GIP1, GAPDH, GAPT, GAS6, GATA2, GCA, GDI2, GGH, GIMAP4, GIMAP5, GIMAP7, GLIPR1, GLRX5, GLUL, GMFG, GMPR, GNAI2, GNAS, GNG7, GNL3, GNLY, GPAA1, GPR183, GPSM3, GPX1, GRN, GSN, GSTK1, GYPA, GYPB, GYPC, GZMA, GZMB, GZMH, GZMK, GZMM, H1-0, H1-10, H1-2, H2AC20, H2BC12, H3-3A, H3-3B, H4C3, HACD1, HAGH, HAX1, HBA1, HBA2, HBB, HBD, HBM, HCK, HCST, HDLBP, HEMGN, HERPUD1, HEXB, HHEX, HIGD1A, HINT1, HLA-C, HLA-DMA, HLA-DMB, HLA-DOB, HLA-DPA1, HLA-DPB1, HLA-DQA1, HLA-DQA2, HLA-DQB1, HLA-DRA, HLA-DRB1, HLA-E, HM13, HMBS, HMGA1, HMGB1, HMGB2, HMGN1, HMGN2, HNRNPA1, HOPX, HPRT1, HSBP1, HSD17B11, HSP90AB1, HSP90B1, HSPA5, HSPB1, HSPD1, ID2, IDH2, IER2, IFI27, IFI30, IFI6, IFITM1, IFITM2, IFITM3, IFNAR2, IGF1, IGFBP7, IGLL1, IGLL5, IGSF6, IL32, IL7R, IMPDH2, IQGAP1, IRF7, IRF8, ISG15, ISG20, ITGB1, ITGB2, ITM2A, ITM2C, JAK1, JAML, JCHAIN, JSRP1, JTB, JUN, JUNB, JUND, KCTD12, KDELR1, KDELR2, KLF1, KLF6, KLRB1, KLRD1, KLRF1, KRTCAP2, LAMTOR1, LAMTOR4, LAPTM4B, LAPTM5, LAT, LCK, LCP1, LDHB, LEPROTL1, LGALS1, LGALS2, LGALS3, LGALS9, LILRA4, LILRB4, LIMD2, LIMS1, LITAF, LMAN1, LMAN2, LMNA, LRPAP1, LRRFIP1, LSP1, LST1, LTA4H, LTB, LY86, LY96, LYAR, LYL1, LYN, LYST, LYZ, MACROH2A1, MAFB, MANF, MAP2K3, MARCKS, MCL1, MDK, MEF2C, MESD, MEST, MGST1, MGST2, MGST3, MICOS13, MIF, MIMS2, MKRN1, MLEC, MLLT3, MNDA, MOB1A, MORF4L2, MPEG1, MPP1, MRPL24, MS4A6A, MS4A7, MSI2, MSN, MT-CO1, MT-ND3, MT2A, MTDH, MTPN, MYB, MYC, MYDGF, MYL12A, MYL12B, MYL4, MYO1F, MZB1, MZT2B, N4BP2L2, NACA, NAMPT, NANS, NAP1L1, NAXE, NCF1, NCF2, NCOA4, NDUFB1, NDUFB4, NDUFV2, NENF, NEU1, NFE2, NFKBIA, NFKBIZ, NHP2, NKG7, NME1, NOSIP, NPC2, NPDC1, NPM1, NREP, NRIP1, NSD2, NUCB2, NUCLEOLIN, NUP214, OAT, OAZ1, OST4, OSTC, OSTF1, P4HB, PABPC1, PABPC4, PAK1, PARP1, PARVG, PAXX, PCBP1, PCLAF, PCSK7, PDCD5, PDIA4, PDIA6, PEBP1, PFDN5, PFN1, PGLS, PHACTR1, PHPT1, PILRA, PIM2, PKM, PLAAT4, PLAC8, PLD4, PLEK, PLP2, PLPP5, PMVK, POLE4, POMP, POU2AF1, POU2F2, PPA1, PPIB, PPP1CA, PPP1CB, PPP1R14B, PPP1R18, PPP2R5C, PPT1, PRDX1, PRDX2, PRDX4, PRF1, PRKCB, PRR13, PRSS57, PSAP, PSMB5, PSMB9, PTP4A2, PTP4A3, PTPRC, PTPRCAP, PTPRE, PYCARD, PYHIN1, QPCT, RAB11FIP1, RAB13, RAB31, RABAC1, RAC1, RAC2, RACK1, RAD23A, RAP1B, RBM3, RETN, RFESD, RGCC, RGS1, RGS10, RGS2, RHAG, RHCE, RHOA, RHOB, RHOC, RHOG, RIPOR2, RNASE6, RNASET2, RNF130, RNF213, ROMO1, RPIA, RPL10A, RPL11, RPL12, RPL14, RPL15, RPL21, RPL22, RPL26, RPL29, RPL3, RPL30, RPL31, RPL32, RPL34, RPL35, RPL36, RPL37, RPL37A, RPL39, RPL4, RPL5, RPL7, RPL7A, RPL8, RPL9, RPLP0, RPLP1, RPN1, RPN2, RPS11, RPS12, RPS15A, RPS16, RPS18, RPS2, RPS20, RPS23, RPS24, RPS25, RPS27, RPS29, RPS3, RPS3A, RPS4X, RPS4Y1, RPS5, RPS6, RPS7, RPS8, RPS9, RPSA, RRBP1, RTN4, S100A10, S100A11, S100A12, S100A4, S100A6, S100A8, S100A9, SAMD3, SAMHD1, SARAF, SAT1, SCCPDH, SCP2, SDC1, SDCBP, SDF2L1, SEC11C, SEC61A1, SEC61B, SEC61G, SEC62, SEL1L, SELENBP1, SELENOK, SELENOM, SELENOS, SELENOT, SELL, SERP1, SERPINA1, SERPINB1, SERPINB6, SERPINF1, SH3BGRL3, SIL1, SKAP2, SLAMF7, SLC25A37, SLC25A39, SLC25A5, SLC2A1, SLC35B1, SLC40A1, SLC7A7, SMIM1, SMIM14, SMIM24, SNCA, SNRPE, SNX3, SOCS2, SOD2, SOX4, SPAG4, SPATS2, SPCS1, SPCS2, SPCS3, SPI1, SPINK2, SPINT2, SPN, SPON2, SRGN, SRM, SRPRA, SRPRB, SRSF5, SSR2, SSR3, SSR4, ST13, ST6GALNAC4, STK17A, STK17B, STK4, STMN1, STOM, STRADB, STX7, STXBP2, SUB1, SVIP, SYNGR2, SYPL1, TAGLN2, TALDO1, TAOK3, TBC1D10C, TCEAL9, TCF25, TCF4, TENT5C, TFDP1, TFRC, TGFBI, TIMM17A, TIMP1, TKT, TLE5, TMBIM6, TMCO1, TMED10, TMED2, TMED9, TMEM147, TMEM176B, TMEM205, TMEM208, TMEM258, TMEM59, TMSB10, TMSB4X, TNFRSF17, TNFRSF1B, TNFSF10, TNFSF13B, TOP1, TOR3A, TPD52, TPP1, TPT1, TRAF3IP3, TRAM1, TRAT1, TRIB1, TRMT112, TSC22D1, TSPAN3, TSPO, TSPO2, TSTD1, TUBA1A, TUBA1B, TXN, TXNDC11, TXNDC15, TXNDC5, TXNIP, TYMP, TYROBP, UAP1, UBB, UBE2J1, UCHL1, UCP2, UFC1, UGCG, UQCRH, UQCRQ, UROD, VAMP2, VAMP5, VAMP8, VASP, VCAN, VIM, VKORC1, VMP1, VSIR, WSB1, XBP1, XRN2, YBX3, YIF1A, YWHAB, YWHAQ, YWHAZ, ZBTB38, ZEB2, ZFAND5, ZFP36, ZFP36L1, ZFP36L2, ZNF22, ZNF706, ZYX
